Paper: PMC10989835
Source: Rummagene, which extracts columns of genes from supplementary tables. Genes are given as human symbols even where the study used another organism, and not in the table's order.

Column: IMT2-2-e126-s001.xlsx-ST2-Gene_symbol_ID
Genes (14): PSMB9, ITPKB, U2AF2, BCAS2, RNF187, TSHZ1, RPL14, CASS4, NCR3, CD83, METTL9, TEX2, RTF1, TUBG1
